Paper: PMC3766266 (part 32 of 105)
Gene lists read by software from the paper's tables and supplementary files (Rummagene). Names were converted to human gene symbols, whatever the organism studied; row order is not kept.

Column: 1476-4598-12-70-S6.xlsx-c2_all_v3_1_symbols_7ARACNE_FAe-GALM
Genes (1614): AAK1, AANAT, ABCA1, ABCA2, ABCA3, ABCA7, ABCB4, ABHD15, ABHD4, ABRACL, ACACA, ACAT2, ACKR3, ACO1, ACP1, ACP5, ACSL1, ACTA2, ACTB, ACTG1, ACTN2, ACTN4, ACTR6, ADA2, ADAMTS12, ADAR, ADAT2, ADCY9, ADD2, ADGRG3, ADGRL3, ADH1A, ADIRF, ADORA3, ADRB2, AFAP1L1, AGO2, AGPAT4, AGTR1, AHNAK, AHNAK2, AK1, AK2, AKAP12, AKAP13, AKAP9, ALDH1A1, ALDH1A2, ALDH3A1, ALDH5A1, ALDH7A1, ALG3, ALOX12, ALX4, AMDHD1, ANAPC5, ANGPT1, ANGPT4, ANGPTL2, ANKRD10, ANKRD39, ANKRD52, ANKRD9, ANLN, ANO1, ANP32A, ANXA11, ANXA2, ANXA6, AOC2, AP1AR, AP3M2, AP4B1, APAF1, APEX2, APOBEC3D, APOD, AQP3, ARAF, ARC, AREG, ARHGAP18, ARHGAP35, ARHGDIA, ARHGEF2, ARHGEF6, ARL3, ARNT, ARRB1, ASCL1, ASF1B, ASIP, ASNS, ASPH, ATF3, ATF5, ATF6B, ATIC, ATOH8, ATP11A, ATP13A3, ATP1B1, ATP1B3, ATP2A3, ATP5MC1, ATP5MC3, ATP5MF, ATP6V1A, ATP6V1B1, ATP7A, AURKA, AXIN2, B2M, B4GALT6, BACH1, BAG1, BAP1, BATF3, BAX, BCAM, BCL10, BCL2L1, BCL3, BCL6, BCLAF1, BCOR, BDNF, BEX3, BGN, BHLHE22, BHMT, BMAL1, BMP1, BMP2, BMP7, BMP8B, BNIP3L, BRCA2, BRF2, BTG1, BTG2, BTRC, BUB1B, C11orf24, C16orf46, C1QB, C1QTNF1, C6, C9orf152, CA5A, CA9, CACNA1D, CACNA2D1, CACNB1, CACNG5, CACYBP, CAD, CALHM5, CALML3, CALU, CARD11, CASP2, CASP3, CASP4, CASP9, CASS4, CAVIN1, CAVIN3, CBX3, CCBE1, CCDC127, CCDC3, CCDC86, CCL16, CCL19, CCL21, CCL4L2, CCN1, CCNB1, CCNB1IP1, CCND1, CCND2, CCND3, CCNE1, CCNF, CCNG1, CCNG2, CCR2, CCT6A, CD2, CD244, CD248, CD2AP, CD4, CD40, CD47, CD52, CD53, CD5L, CD83, CD8B, CDC23, CDC25A, CDC42BPB, CDC42SE1, CDC6, CDC7, CDCP1, CDH1, CDH11, CDH19, CDH2, CDK1, CDK12, CDK17, CDK2, CDK4, CDK6, CDKL1, CDKN1A, CDKN2A, CDKN2B, CDV3, CEACAM1, CEBPD, CELF2, CENPF, CENPU, CEP152, CEP55, CEP57, CEP76, CETN3, CFB, CFD, CFH, CFTR, CHAC2, CHAF1A, CHCHD10, CHCHD4, CHD9, CHEK2, CHI3L1, CHIC2, CHMP2B, CHPT1, CHST1, CHST4, CIDEC, CIMIP5, CIRBP, CITED2, CKM, CKS1B, CKS2, CLCF1, CLDN1, CLDN10, CLDN14, CLDN17, CLN8, CLPB, CLPTM1L, CLTA, CMBL, CMIP, CMTM4, CMTM7, CNN3, COASY, COBL, COBLL1, COL1A1, COL1A2, COL24A1, COL27A1, COL4A5, COL7A1, COQ7, COX20, COXFA4, CP, CPA1, CPA3, CPED1, CPSF4, CR2, CREB1, CREB3L1, CREB5, CREBBP, CREG1, CREM, CRIP1, CRIP2, CRP, CRTC3, CSE1L, CSF1, CSF2RA, CSPP1, CSTF3, CTH, CTNNA2, CTNNB1, CTPS1, CTRC, CTSB, CTSG, CTSH, CTSS, CTSW, CUL1, CUX1, CWC15, CXADR, CXCL1, CXCL10, CXCL12, CXCL14, CXCL8, CXCR3, CXCR4, CXCR5, CYB5B, CYBA, CYCS, CYP1A1, CYP2B6, CYP39A1, CYP3A43, CYP4F2, CYTIP, DAG1, DAP, DAXX, DAZAP2, DBF4, DBNDD1, DBT, DCBLD2, DCTN5, DCXR, DDAH1, DDR1, DDX3X, DEAF1, DEDD, DEFB1, DEK, DHCR24, DHCR7, DHRS4, DIAPH2, DISP2, DLG1, DLGAP4, DLK1, DNAJA3, DNAJB1, DNAJB9, DNAJC3, DNAJC6, DNAJC7, DNAJC9, DNALI1, DNMT1, DOCK1, DOCK4, DPP10, DPYSL3, DRC11, DRC2, DRD1, DSC3, DTNA, DUSP10, DUSP5, DUSP6, DXO, DYNC1H1, DYRK3, E2F2, E2F5, EBF1, EBF2, EBP, ECH1, ECT2, EDC3, EEF1D, EFCAB14, EGR2, EIF1B, EIF3B, EIF3K, EIF4A1, EIPR1, ELANE, ELF1, ELOB, ELOVL5, EMC10, EMP1, EMP3, ENDOD1, ENDOU, ENO2, ENOSF1, ENPEP, ENTPD2, EPAS1, EPB41, EPB41L4B, EPB41L5, EPHA4, EPHX1, EPN3, EPS8L1, EREG, ERH, ERO1A, ERP29, ESYT2, ETS1, ETV5, ETV7, EVA1A, EXTL3, EYA1, EZH2, EZR, F2RL2, FABP3, FADD, FAM13A, FAM168A, FAM174B, FAM20A, FAM53B, FAN1, FANCI, FAP, FAR2, FBLN2, FBP1, FCAR, FCGRT, FCMR, FDFT1, FDX1, FER, FERMT3, FGA, FGF10, FGF18, FGF2, FGF4, FGFBP1, FGFBP3, FGFR4, FGGY, FHL1, FKBP1A, FKBP2, FKBPL, FLNB, FLOT1, FLRT3, FLYWCH2, FMR1, FOLR1, FOS, FOXO4, FOXP1, FRMD6, FST, FSTL1, FUT2, FUT4, FXR1, FXYD5, FYB1, FYN, FYTTD1, FZD2, G0S2, GABARAPL1, GABBR1, GABRB3, GABRP, GALNT12, GALP, GANAB, GAPDH, GATA1, GATA2, GATA4, GATC, GBE1, GBF1, GBP1, GCG, GCH1, GCLC, GCNT3, GDI1, GEMIN2, GGA2, GHR, GINS1, GIT2, GJB3, GK, GLA, GLRA3, GM2A, GMFG, GMNN, GNA13, GNA15, GNAI1, GNAI2, GNB4, GNG4, GNG8, GNL1, GOLGA1, GOLPH3L, GP6, GPC1, GPC4, GPD2, GPLD1, GPM6A, GPR87, GPX3, GRB2, GRIA1, GRIA2, GRK5, GRPEL1, GSK3B, GSN, GSS, GSTA4, GSTM3, GTF2A1, GTF2H3, GTF2H5, GTF2I, H2AC8, H2AX, H2BC13, H2BC15, H2BC3, H2BC5, H2BC9, H3C14, H4C1, H4C12, H4C15, H4C3, H4C8, HADH, HAS2, HBB, HBQ1, HCK, HCN2, HDAC1, HDAC11, HDAC3, HERC5, HERPUD1, HES6, HEY2, HGFAC, HINFP, HINT1, HIP1, HIPK2, HIPK3, HIVEP2, HKDC1, HLA-A, HLA-C, HLA-DMA, HLA-DPA1, HLA-DPB1, HLA-DQA2, HLA-DQB1, HLA-DRA, HLA-DRB3, HLA-DRB4, HLCS, HMGA1, HMGB3, HMMR, HNF4G, HNRNPDL, HNRNPH3, HNRNPL, HNRNPM, HNRNPU, HOXA1, HOXA3, HOXB9, HOXD10, HPGDS, HPRT1, HRAS, HRCT1, HSCB, HSD11B2, HSD17B10, HSF1, HSPA13, HSPA14, HSPA4, HSPA5, HSPA8, HSPB1, HTATIP2, HTT, ICAM2, ICOS, ID3, IDI1, IDUA, IER3, IFI16, IFI30, IFIT3, IFITM1, IFNA4, IFNA5, IFNGR1, IFRD2, IFT38, IGF1R, IGF2BP1, IGF2BP3, IGFALS, IGFBP2, IGFBP3, IGFBP4, IGFBP5, IGSF3, IL12B, IL15, IL18RAP, IL1B, IL1RAP, IL2, IL20, IL24, IL3, IL33R, IL36A, IL4R, IL6ST, ILRUN, IMPA2, ING1, ING4, INHBB, INMT, INPP5D, INPP5J, IQSEC3, IRAK4, IRF2, IRF2BP2, IRF9, IRS2, IRX4, ITGA10, ITGA6, ITGAV, ITGB1BP2, ITGB6, ITPA, ITPR1, ITPR2, ITPR3, ITSN1, JAG1, JTB, JUN, JUNB, KANK1, KATNB1, KCND1, KCNJ6, KCNJ9, KCNN3, KCNQ2, KDM4C, KDR, KIF11, KIF17, KIF20A, KIF21B, KIF23, KIF2C, KIF3B, KIF5C, KIR3DL3, KISS1R, KIT, KL, KLF4, KLF6, KLF7, KLHL2, KLHL29, KLK3, KLRF1, KLRK1, KNTC1, KPNA2, KRAS, KRT34, KRT7, KRT8, KRT80, KYNU, LAMA4, LAMA5, LAMB1, LAMB2, LAMP2, LAMTOR3, LARS2, LAT2, LBR, LCE1F, LCK, LCN2, LCP2, LCT, LDB2, LDLRAD4, LEFTY1, LEFTY2, LEP, LEPR, LGALS1, LGALS3BP, LIMCH1, LIN28A, LMNB1, LMTK1, LNPEP, LOX, LPCAT1, LPCAT2, LPIN2, LSM2, LTBP2, LY6D, LY6E, LY6K, LYRM1, LYZ, MACROD1, MAD1L1, MAD2L1, MAGED2, MAL, MALT1, MAMSTR, MAN2A1, MANF, MAOB, MAP2K1, MAP2K2, MAP2K6, MAP2K7, MAP3K14, MAP3K7, MAP3K8, MAP4K4, MAPK10, MAPK14, MAPK8, MAPK8IP1, MAPK9, MARCKS, MAT1A, MATR3, MBL2, MCL1, MCM5, MCM6, MCM7, MCM8, MDK, MDM4, MED11, MED13L, MEF2C, MEGF6, MEP1A, MET, METTL1, MFAP3, MFF, MFN2, MFSD1, MGLL, MGP, MGST3, MIA, MKI67, MKNK2, MLH3, MLLT10, MMD, MMP11, MMP14, MMP15, MMP19, MMP3, MMP9, MNMIP1, MOGS, MORC2, MORN1, MOV10, MPHOSPH9, MPL, MPP1, MPZL1, MREG, MRPL12, MRPL28, MRPS14, MRPS2, MRPS25, MRPS31, MSC, MSH3, MSN, MSR1, MT1G, MT2A, MTERF1, MTFR2, MTHFD2, MTR, MTRR, MTX2, MUC6, MXI1, MXRA5, MYB, MYC, MYCN, MYD88, MYDGF, MYF5, MYG1, MYH3, MYLK, MYO15B, MYO1B, MYO5B, MYOD1, MZB1, N4BP1, NAA30, NACC2, NASP, NCAPD2, NCF4, NCK2, NCOA1, NCOA2, NCOA6, NCOR2, NCS1, NDP, NDUFB10, NDUFC1, NDUFS2, NDUFS7, NDUFS8, NEFH, NEIL1, NEIL3, NEK6, NEMP1, NFATC1, NFATC2, NFE2L2, NFIB, NFIL3, NFIX, NFKB1, NFKB2, NFKBIA, NIBAN3, NID2, NKX2-2, NLRP3, NNMT, NOP2, NOTCH1, NOXO1, NPFFR2, NPHP1, NPHS1, NPR1, NPR3, NPY2R, NRAP, NRAS, NRBF2, NSD2, NSF, NT5DC2, NTF3, NTS, NUAK1, NUCB1, NUCB2, NUCKS1, NUFIP1, NUP133, NUP214, NUP98, NXPH4, OAS3, OAZ2, OBSL1, OCRL, ODAD1, OGN, OLFML3, OLR1, OPHN1, OPN3, OPTN, OR1D2, OR1L8, OR51A7, OR52J3, ORAI1, ORAI2, ORC4, OSBPL8, OTOP1, OTULINL, P2RX4, P2RY10, PABPN1, PACSIN3, PADI6, PAK1, PAK2, PALB2, PALM, PAN3, PARM1, PARN, PARP11, PARP4, PC, PCBP2, PCDH19, PCDHB12, PCDHB2, PCDHB7, PCGF2, PCMT1, PCNA, PCOLCE2, PDCD4, PDE4B, PDE4C, PDGFA, PDK1, PDK4, PDLIM1, PDPK1, PEBP1, PEDS1-UBE2V1, PERP, PF4, PFKL, PFN2, PGAM1, PGK1, PGLS, PGM3, PHF10, PHF3, PHKG1, PHLPP1, PIGL, PIGO, PIGP, PIK3C2B, PIK3R1, PIM2, PIM3, PIP4K2B, PIP5K1A, PITX2, PIWIL1, PIWIL2, PKDCC, PKM, PLA2G2D, PLAAT2, PLAU, PLCB1, PLCB2, PLCB3, PLCG1, PLCG2, PLEK2, PLEKHA2, PLEKHA6, PLK4, PLN, PLPBP, PLPP3, PLS1, PLXDC1, PLXNA3, PMAIP1, PMP22, PMS1, PNMA8A, PNP, POC1A, PODXL, POLD1, POLD2, POLE, POLG, POLR2B, POLR2F, POLR2L, PON2, POP1, POSTN, POTEM, POU2F2, POU6F2, PPARD, PPARG, PPARGC1A, PPIG, PPIH, PPIL2, PPM1H, PPP1R16B, PPP1R3C, PPP1R3D, PPP2R1A, PPP2R2A, PPP2R2D, PPP2R3A, PPP2R5E, PRC1, PRDX6, PRELP, PRG2, PRIM1, PRKACG, PRKAR2A, PRKAR2B, PRKCA, PRKCSH, PRKN, PRKRIP1, PRMT6, PROCR, PROK2, PRPF8, PRSS23, PRSS3, PSD4, PSEN2, PSG1, PSMA5, PSMA6, PSMA7, PSMA8, PSMB6, PSMB8, PSMC1, PSMC2, PSMC3, PSMC4, PSMC6, PSMD1, PSMD12, PSMD13, PSMD4, PSMD6, PSMD7, PSME1, PSORS1C2, PTBP3, PTCH1, PTEN, PTGDR2, PTGDS, PTGER3, PTGS2, PTK7, PTMS, PTN, PTP4A3, PTPN1, PTPN11, PTPN12, PTPN14, PTPRCAP, PTPRE, PTPRF, PTPRK, PTPRO, PTS, PTX3, PVALB, PVR, PWP1, PXMP2, PXN, PYCR1, PYCR2, PYGL, R3HDM1, RAB11B, RAB20, RAB2B, RAB40B, RAB5C, RABEP1, RAC1, RACK1, RAD1, RAD18, RAD51, RAF1, RAN, RANBP1, RANBP2, RAP1A, RAPGEF1, RAPGEF3, RAPGEFL1, RAPSN, RASA4, RASIP1, RASSF2, RASSF4, RB1, RBCK1, RBFOX2, RBM39, RBM8A, RBP1, RDH11, RECQL, RELB, RETREG3, REV1, RFWD3, RFX3, RGN, RGS1, RGS17, RGS2, RGS5, RHOB, RHOBTB3, RHOH, RHOQ, RIC8A, RIMS1, RIN2, RIPK3, RIPOR2, RNASE3, RNASEL, RNF114, RNF115, RNF125, RNF138, RNF144B, RNF169, RNF19B, RNPEP, RO60, ROCK1, RPA2, RPF2, RPIA, RPL10A, RPL12, RPL15, RPL22, RPL23, RPL24, RPL28, RPL29, RPL32, RPL37A, RPL38, RPL4, RPLP2, RPS15, RPS16, RPS27, RPS27A, RPS6KA3, RPS6KB2, RRAGC, RRM1, RRM2, RRP1B, RSAD2, RSF1, RTEL1, RTF2, RTL4, RTN1, RUFY3, RUNDC1, RUNX1, RUNX1T1, RXRB, RYK, S100A12, S100A4, S100A9, S100G, S100P, S1PR3, SACK1B, SACS, SAMD9L, SAT1, SBNO2, SCAF4, SCD, SCGB1D2, SCIN, SCN1B, SCN4B, SCO2, SCX, SDC4, SDHA, SDHD, SEC13, SEC24D, SECISBP2L, SELENOI, SELENOW, SEPHS1, SERPINC1, SF3A3, SFI1, SFRP2, SFRP5, SFSWAP, SGCD, SGCG, SGMS2, SGO2, SGPL1, SGPP1, SH2D3C, SH3BP5, SH3RF1, SHE, SHMT1, SIDT2, SIGLEC5, SIN3A, SIRPA, SIVA1, SKP1, SLA, SLC16A3, SLC16A5, SLC17A6, SLC17A7, SLC17A9, SLC19A1, SLC1A2, SLC1A5, SLC1A7, SLC25A10, SLC25A29, SLC25A30, SLC25A37, SLC29A2, SLC2A13, SLC2A3, SLC2A8, SLC2A9, SLC31A1, SLC38A1, SLC39A11, SLC39A4, SLC39A6, SLC39A8, SLC43A2, SLC43A3, SLC44A1, SLC44A2, SLC5A3, SLC5A6, SLC6A20, SLC7A1, SLC7A10, SLC7A2, SLC7A6OS, SLC7A8, SLC9A5, SLCO1A2, SLCO2A1, SLFN12, SMAD1, SMAD2, SMAD5, SMAD6, SMARCD3, SMC4, SMG1, SMO, SMPD2, SNAI2, SNCA, SNU13, SNURF, SOCS4, SOD2, SOD3, SON, SORBS1, SOS2, SOWAHD, SOX15, SOX2, SOX4, SOX6, SPAG1, SPAG9, SPATS2, SPC24, SPDL1, SPHK1, SPINK2, SPINT1, SPP1, SPRR2F, SPRY1, SPTBN1, SQSTM1, SRCAP, SRPRB, SRPX, SRSF1, SRSF7, SRSF9, SRY, SSNA1, SSR1, ST13, ST3GAL1, ST6GALNAC4, ST6GALNAC5, ST8SIA4, STAC2, STAR, STARD3, STARD8, STAT1, STAT5A, STIM2, STIP1, STRADB, STX19, SULT1A2, SULT1C2, SUPT20H, SUSD4, SVIL, SYPL1, SYT4, TACC3, TACSTD2, TAF1A, TAF1D, TAF5, TAGAP, TAPBPL, TAX1BP1, TAX1BP3, TBC1D10C, TBCA, TCF21, TCF7L2, TCFL5, TCIRG1, TCOF1, TDRKH, TENM1, TENT2, TENT4A, TES, TFPI, TGFB2, TGFBI, TGFBR1, TGFBR2, TGIF1, TGS1, THBS1, THUMPD3, TIAM2, TIMP2, TIMP3, TJP1, TJP2, TK1, TK2, TLE1, TLE4, TLR3, TM2D2, TM4SF1, TM7SF2, TMEM120B, TMEM123, TMEM125, TMEM132A, TMEM158, TMEM176A, TMEM243, TMEM268, TMEM38B, TMEM43, TMEM64, TMEM71, TMOD3, TMPO, TMPRSS11D, TMSB15B, TMT1A, TMX1, TNFAIP2, TNFAIP3, TNFAIP6, TNFAIP8, TNFRSF10B, TNFRSF21, TNFSF10, TNFSF9, TNNC2, TNNT1, TNNT2, TNPO1, TNS1, TNS3, TOM1, TOMM40, TOMM70, TOP2A, TOP2B, TOP3A, TP53, TP53I11, TPD52, TPH1, TPM1, TPM4, TPPP3, TPR, TPSAB1, TRADD, TRAF3, TRAF6, TRAIP, TRAM1, TRAPPC1, TREM1, TRIB3, TRIM15, TRIM21, TRIM22, TRIM62, TRIM63, TRIM69, TRMU, TSC22D1, TSKS, TSPAN3, TSPAN7, TTC24, TTC9, TTPA, TUB, TUBA1A, TUBA4A, TUBB, TUBGCP2, TUG1, TXN, TXN2, TXNIP, TYMS, TYROBP, UBA52, UBA7, UBE2C, UBE2D1, UBE2J2, UBE2L6, UBE2M, UBE2O, UBE2S, UBE4B, UBP1, UBR1, UBXN6, UCHL1, UCHL3, UCK1, UCP2, UFL1, UFM1, UGT2B4, UNC13B, UNC50, UNC5B, UNG, UPF2, UQCRQ, URI1, UTS2, VASH2, VASP, VAV1, VCAM1, VCAN, VDAC1, VEGFA, VEZF1, VGLL4, VILL, VOPP1, WAPL, WARS1, WASF1, WBP11, WDR12, WDR19, WDR4, WNK2, WNT16, WNT2B, WNT9B, XAB2, XBP1, XIAP, XPA, XRCC5, YAP1, YBX3, YKT6, YPEL5, YWHAZ, ZBED8, ZBTB10, ZBTB35, ZBTB43, ZC3H15, ZDHHC14, ZEB1, ZFP36L2, ZFP62, ZFX, ZKSCAN4, ZKSCAN8, ZMYND10, ZMYND8, ZNF207, ZNF211, ZNF286A, ZNF367, ZNF444, ZNF468, ZNF518A, ZNF595, ZNF654, ZNF671, ZNF703, ZNF746, ZNF821, ZNF827, ZNRD2, ZRANB3

Column: 1476-4598-12-70-S6.xlsx-c2_all_v3_1_symbols_7ARACNE_FAe-ALDOA
Genes (1602): AAAS, AARS2, AASS, ABCC11, ABCC3, ABCE1, ABCG1, ABCG2, ABHD1, ABR, ACACB, ACADM, ACAT2, ACKR3, ACOX1, ACSL5, ACTB, ACTC1, ACTN1, ACTN4, ACTR3, ACY1, ADAMTS3, ADAR, ADCY6, ADCY9, ADD1, ADGRF4, ADGRG1, ADGRG2, ADH7, ADHFE1, ADIRF, ADISSP, ADNP, ADRA1D, ADRB3, AEBP1, AGRN, AGRP, AGXT2, AK3, AKAP19, AKIRIN2, AKR1C2, AKR1D1, ALDH1A1, ALDH2, ALDH3A2, ALDH3B2, ALDH4A1, ALG3, ALG6, ALMS1, AMER1, AMH, AMPD1, ANAPC1, ANAPC13, ANAPC2, ANKH, ANKRD33B, ANKRD37, ANXA1, ANXA3, ANXA5, AOC3, AP1M2, AP1S2, AP2M1, AP4B1, APBA3, APEX1, APH1B, APMAP, APP, AQP3, ARAP2, ARG1, ARG2, ARHGAP1, ARHGAP18, ARHGAP22, ARHGAP25, ARHGAP26, ARHGAP29, ARHGAP5, ARHGEF12, ARHGEF4, ARHGEF9, ARID5B, ARL1, ARL4C, ARL6IP5, ARMCX5, ARPC2, ASB5, ASMTL, ASPA, ASPM, ASPN, ASTN1, ATAD3B, ATE1, ATF3, ATM, ATOX1, ATP11B, ATP13A3, ATP2C1, ATP5F1D, ATP5MC2, ATP5MG, ATP6V0D2, ATP6V1B2, ATP6V1C1, ATP6V1C2, ATP6V1E1, ATP7B, ATXN2, ATXN7L3B, AURKA, B3GNT5, B4GALT3, BAIAP2, BATF, BBIP1, BCAP31, BCAT1, BCL11A, BCL2A1, BCL2L1, BCL2L11, BCR, BDH2, BDKRB1, BHLHE40, BIRC2, BIRC3, BLCAP, BLNK, BLVRB, BMAL1, BMP7, BRAF, BSDC1, BST2, BTBD3, BTD, BTG3, BTN3A2, BUB3, C17orf58, C1QBP, C1orf159, C5orf34, C7, CA1, CA12, CABYR, CACNA1G, CACNA1I, CACNA2D2, CACNA2D4, CACNB2, CACNG4, CACYBP, CAD, CADM1, CALB1, CALM2, CAMK4, CAMKV, CAMTA1, CANX, CAP2, CASP5, CASP9, CAST, CASZ1, CAT, CAVIN2, CBFA2T3, CBS, CBX4, CBX6, CCDC170, CCDC6, CCIN, CCL2, CCL20, CCL3, CCL5, CCNA2, CCNB1, CCNC, CCND1, CCND2, CCND3, CCNE1, CCNE2, CCNK, CCR10, CCSAP, CCSER1, CD14, CD163, CD19, CD200, CD320, CD34, CD3D, CD40, CD44, CD69, CD74, CD79A, CD82, CDC25A, CDC40, CDC42, CDC42EP3, CDC45, CDC50B, CDC6, CDH1, CDH6, CDK1, CDK2, CDKN2A, CDKN2B, CDKN2C, CDR2L, CDT1, CEBPE, CELSR3, CEMIP2, CENPA, CENPE, CENPF, CENPN, CENPU, CENPV, CEP290, CEP97, CERS2, CFD, CFH, CFLAR, CHAF1B, CHCHD5, CHKA, CHMP2A, CHMP4A, CHN1, CHPT1, CHRNB1, CHST13, CHURC1, CIDEC, CISD3, CITED1, CITED2, CKAP4, CKB, CKM, CLCN3, CLDN20, CLDN9, CLEC10A, CLIC4, CLIC5, CLK3, CLMN, CLN6, CLPTM1L, CLU, CMC1, CNN3, COL14A1, COL16A1, COL17A1, COL18A1, COL19A1, COL1A1, COL24A1, COL4A2, COL4A5, COL5A1, COL5A2, COL6A1, COL6A2, COL9A1, COMP, COQ3, COX6C, COX7C, COXFA4L3, CP, CPA4, CPE, CREB1, CREBBP, CRHBP, CRHR1, CRIP1, CRIP2, CRISP2, CRISPLD2, CRK, CRLF1, CRYAA, CRYAB, CRYZ, CSDC2, CSF2, CSGALNACT1, CSNK1D, CSNK1G2, CSRP1, CST3, CTBP2, CTDSP2, CTNNB1, CTNNBL1, CTNND1, CTPS1, CTRB1, CTSB, CTTN, CUL3, CUL9, CX3CR1, CXCL1, CXCL6, CXCL8, CYBA, CYC1, CYCS, CYLD, CYP19A1, CYP1A2, CYP27A1, CYP27B1, CYP2D6, CYP39A1, CYP3A43, CYP3A5, CYTH4, CYTIP, DACH1, DAO, DAPP1, DAZAP1, DBT, DCANP1, DCP2, DCPS, DDIT4, DDT, DDX1, DDX10, DDX18, DDX23, DDX24, DDX3X, DDX3Y, DDX41, DDX5, DDX52, DECR1, DEPDC1, DEPTOR, DESI1, DFFB, DGLUCY, DHFR, DHX33, DHX9, DIO2, DKK1, DKK3, DLC1, DLK1, DNA2, DNAAF11, DNAH17, DNAJB5, DNAJC3, DNMBP, DNMT1, DOCK1, DOP1B, DPM1, DPYSL2, DPYSL5, DRAM1, DRC3, DRD2, DSCC1, DST, DTL, DTX4, DUOX1, DUOXA1, DUSP1, DUSP10, DUSP14, DUSP3, DUSP4, DUSP7, DYNC1H1, DYNC1I1, DYNC1I2, DYNLL1, DYSF, E2F1, E2F3, E2F7, EBP, ECRG4, EDIL3, EDNRA, EDRF1, EEF1A2, EEIG1, EEIG2, EFCAB6, EFEMP1, EFNB3, EGFR, EGLN3, EHBP1, EHD1, EHF, EIF4ENIF1, ELAVL3, ELMO2, ELOA, ELOVL4, ELOVL5, EMILIN2, EML2, EML4, EN2, ENGASE, ENPP2, EP300, EPAS1, EPHA2, EPHA4, EPO, EPPIN, ERBB3, ERCC3, EREG, ERMAP, ETAA1, ETFDH, EVA1A, EVI2A, EXO1, EXOC2, EYA2, EZR, F13A1, FABP5, FADS1, FADS2, FAF1, FAM111A, FANCI, FARP2, FBL, FBRSL1, FBXO21, FBXW11, FBXW2, FCGR2A, FCRLB, FDFT1, FDPS, FEM1C, FES, FGB, FGD3, FGF1, FGF13, FGF17, FGF19, FGF7, FGF9, FGFR3, FHL1, FHL2, FIGNL1, FJX1, FKBP4, FKBP5, FLRT2, FLT4, FMO4, FMOD, FN1, FNDC3A, FNTA, FOS, FOSL2, FOXD1, FOXJ3, FOXK2, FOXO3, FRS2, FST, FURIN, FXYD3, FZD1, FZD7, G0S2, G2E3, G3BP1, G6PC1, GAB1, GAB2, GABBR1, GABRA1, GABRG2, GADD45A, GALE, GALNT6, GALR1, GAPDH, GAS6, GATA3, GATAD2A, GBA1, GCGR, GCHFR, GCLC, GCLM, GDF15, GEM, GEMIN5, GET1, GFUS, GGA1, GGA2, GIMAP1, GIMAP6, GJA1, GJA3, GJA4, GJB5, GLIPR1, GNA11, GNA13, GNAI2, GNB3, GNB4, GNG11, GNG12, GNG13, GNG5, GNG7, GNPAT, GNS, GOLGA1, GP1BB, GPN1, GPR137B, GPR18, GPR183, GPR37, GPRC5B, GPX1, GPX8, GRAP2, GRN, GRWD1, GSN, GSPT1, GSTM1, GSTM2, GTF2A2, GTF2H4, GTPBP1, GUCY1A2, GYG1, GZMA, H1-2, H2AC12, H2AC20, H2BC14, H2BC15, H2BC3, H2BC9, H4C11, H4C16, H4C8, HACD3, HACL1, HAO2, HAT1, HAUS1, HAX1, HBB, HBE1, HCK, HCLS1, HDAC2, HDAC3, HDGFL3, HECTD1, HEMGN, HERC2, HERC6, HERPUD1, HES6, HEXB, HEY1, HGF, HIGD1A, HINT1, HLA-DRB1, HLA-DRB3, HLA-DRB5, HLA-F, HLA-G, HMGA1, HMGCL, HMGN3, HMOX1, HNRNPL, HNRNPR, HNRNPU, HOMER2, HOXB2, HOXB6, HOXC5, HPRT1, HRK, HSD17B11, HSF2BP, HSP90B1, HSPA5, HSPA8, HSPB1, HSPBAP1, HSPD1, HSPH1, HTATIP2, HTR3B, HTT, HUS1, HYLS1, IARS1, IARS2, IDH3B, IDO1, IER3, IFI16, IFI27, IFI30, IFI35, IFI6, IFIT2, IFIT3, IFITM1, IFITM3, IFNA21, IFNA5, IFNA6, IFNGR1, IFRD1, IGBP1, IGF2BP3, IGFBP2, IGFBPL1, IGSF5, IKZF4, IL16, IL18, IL1B, IL1R2, IL1RAP, IL1RAPL2, IL2RB, IL33, IL6, IMPA1, INHBC, INPP4A, INPP4B, INPPL1, IPO5, IPPK, IRAG2, IRAK1, IRF1, IRF2, IRS2, ISCA1, ISG20, ITGA10, ITGA6, ITGAM, ITGB1, ITGB7, ITM2B, ITPR1, ITPR2, ITPR3, ITPRIPL2, ITSN1, ITSN2, IVNS1ABP, JAG1, JAK1, JPH2, KALRN, KATNA1, KCNA4, KCNAB1, KCNJ15, KCNJ2, KCNJ5, KCNJ6, KCNJ8, KCNK6, KCNQ1, KCTD12, KDM4B, KDM8, KIAA1755, KIDINS220, KIF11, KIF1B, KIFAP3, KLF10, KLF12, KLF4, KLF6, KLHL13, KLHL27, KLRC2, KPNA2, KRAS, KRT13, KRT16, KRT32, KRT6B, KRTAP5-9, L1CAM, LAMA3, LAMA5, LAMB2, LAMC1, LAMP1, LAP3, LAT, LATS1, LBH, LCE1A, LCN8, LDAH, LDB3, LDHB, LEF1, LEPR, LEPROTL1, LETM1, LGALS3, LIG1, LIG4, LILRB4, LINS1, LMNB1, LMO2, LMO4, LNPEP, LPL, LRIG1, LRIT1, LRP6, LRRC3, LRRC40, LRRC4C, LRRFIP1, LSM1, LTB, LUZP1, LXN, LY75, LY9, LYN, LYPLA1, LYRM1, MAB21L3, MAD2L1, MAFB, MAFG, MAGED2, MANBA, MAP2K2, MAP2K3, MAP2K7, MAP3K12, MAP3K14, MAP3K7, MAP3K8, MAP7, MAPK10, MAPK11, MAPK14, MAPK3, MAPK6, MAPRE3, MARCKS, MARK2, MAT1A, MAZ, MBD2, MBL2, MC4R, MCAM, MCFD2, MCM10, MCM5, MCM7, MDC1, MDM2, ME1, MED24, MELTF, MEP1A, MEST, METTL21A, MFAP4, MGAT2, MGRN1, MICAL2, MIF, MIGA1, MIPEP, MKI67, MLF2, MLLT11, MLST8, MLXIPL, MMP13, MMP9, MN1, MORF4L1, MORN1, MRC2, MRGPRE, MRPL15, MRPL19, MRPS12, MRPS15, MS4A1, MSMO1, MSX1, MT1X, MTDH, MTERF3, MTHFD2, MTIF2, MTRR, MTX2, MUC1, MXD1, MXD4, MXI1, MYB, MYCL, MYEOV, MYH2, MYL6, MYLK, MYO9B, MYOD1, MYOT, NAA38, NAB1, NAMPT, NANOG, NARS1, NBN, NCAM1, NCAPG2, NCF1, NCK1, NCKIPSD, NCOA2, NCOA3, NDFIP1, NDRG1, NDRG2, NDUFA5, NDUFC1, NDUFS3, NEB, NECTIN1, NEDD4, NEK4, NETO2, NF1, NFATC1, NFATC2IP, NFKB1, NFKB2, NFKBIE, NFS1, NHP2, NIPAL3, NKX2-3, NKX2-8, NME1, NME3, NME5, NNMT, NOCT, NOLC1, NOX4, NPAS4, NPL, NPM1, NPPB, NPR1, NPR3, NQO1, NR3C1, NR4A1, NR4A2, NRAS, NRBF2, NREP, NSUN4, NTRK3, NUB1, NUDT1, NUDT21, NUMA1, NUP107, NUP133, NUP153, NUP188, NUP35, NUP37, NUP62, NUP85, NXPE3, OAS2, OAZ3, OCLN, ODC1, OLFML3, ONECUT1, OPN3, OR10H1, OR1N2, OR2H1, OR51L1, OR51S1, ORAI2, ORC1, ORC5, ORM2, OSBP2, OSGIN1, OSMR, OSTF1, OXCT1, P4HB, PA2G4, PABPC1, PABPC4, PACC1, PALLD, PALMD, PANX1, PAPSS2, PARD6A, PBX3, PCBP1, PCBP3, PCDH11X, PCGF5, PCK1, PCLO, PCSK2, PDCD1, PDE1A, PDE4DIP, PDGFA, PDGFC, PDGFRA, PDHA1, PDK1, PDPN, PDXK, PELI1, PELI2, PERP, PEX39, PFDN4, PFKFB4, PGAP1, PGAP3, PGBD5, PGK1, PGM1, PHC2, PHF2, PHGDH, PHLDA1, PHLDA2, PHLDA3, PI4KA, PIGW, PIK3AP1, PIK3C2G, PIK3CA, PIK3CD, PIK3CG, PIK3R1, PIK3R2, PIK3R3, PIK3R5, PIM1, PIP4K2B, PIR, PITPNC1, PKD1L2, PKHD1, PLA2G2C, PLCB1, PLCB3, PLCG1, PLCG2, PLCL1, PLD1, PLEKHB2, PLEKHG2, PLIN2, PLK1, PLK2, PLOD2, PLOD3, PLP1, PLP2, PLPP3, PLXNA3, PMAIP1, PMEPA1, PML, PNMA2, PNPLA7, POLA1, POLD1, POLE2, POLR2G, POLR3A, PON1, POSTN, POU2AF1, PPM1B, PPP1CB, PPP1R14A, PPP1R42, PPP1R9A, PPP2R1B, PPP2R2D, PPP3CA, PPP3CC, PRAME, PREB, PRG4, PRIM1, PRIM2, PRKAA1, PRKAB1, PRKAR1A, PRKAR1B, PRKCE, PRKCH, PRKCQ, PRLHR, PRLR, PROM1, PROSER1, PRPF39, PRPF4, PRPS1L1, PSAP, PSAT1, PSD3, PSEN1, PSMA6, PSMB1, PSMB10, PSMB7, PSMB9, PSMC2, PSMC4, PSMC5, PSMD1, PSMD13, PSMD2, PSMD5, PSME1, PSMF1, PSMG2, PTCRA, PTEN, PTGER4, PTGFRN, PTH, PTK2, PTN, PTPA, PTPN11, PTPN14, PTPN18, PTPN6, PTPRB, PTPRF, PTPRK, PTPRM, PTPRO, PTRH2, PTTG1, PUDP, PUM3, PXDN, PXYLP1, PYGB, PYGM, PYGO1, RAB11B, RAB14, RAB1A, RAB31, RAB3C, RAB9A, RABEP1, RABGGTA, RAD21, RAD23B, RAD51, RAD54L, RALA, RALY, RAMP1, RANBP1, RANBP2, RANBP9, RANGAP1, RAP1A, RAP2C, RAPGEF4, RARRES2, RASA1, RASA2, RASIP1, RBFOX2, RBL2, RBM17, RBM3, RBM6, RBMS1, RBMY1A1, RBP4, RCCD1, RCL1, RDH5, REL, RELB, RET, RETREG2, RFC2, RFC3, RFC4, RFK, RGN, RGS2, RGS3, RGS9, RHAG, RHBDL2, RHEB, RHOA, RHOT1, RIGI, RIMKLB, RNASE1, RNASE4, RNASEL, RNF13, RNF144A, RNF151, RNF2, RPA3, RPIA, RPL17, RPL23, RPL23A, RPL26, RPL27A, RPL28, RPL29, RPL3, RPL34, RPL5, RPS11, RPS15A, RPS18, RPS27A, RPS27L, RPS6KC1, RPS9, RRAGD, RRM1, RRM2, RSRP1, RUBCNL, RUNX1, RWDD3, RYBP, S100A10, S100A6, S100B, SACK1H, SALL1, SALL2, SAP30, SAPCD1, SAR1B, SARAF, SAT1, SATB1, SBK1, SC5D, SCARB1, SCARB2, SCEL, SCP2, SDC1, SDC4, SDE2, SDF2, SDHD, SEC23B, SEC61A1, SELENBP1, SELENOP, SELENOW, SEMA3C, SEMA3F, SEMA4B, SEMA5A, SEMA6A, SEPTIN9, SERF1A, SERP1, SERPINA1, SERPINB1, SERPINB13, SERPINB2, SERPINE1, SERPING1, SERPINH1, SESN1, SESN3, SETD3, SETD7, SF3A2, SF3B1, SFRP1, SFRP2, SGCA, SGCG, SH3GL3, SH3KBP1, SHANK2, SHC4, SHCBP1, SHTN1, SIAH2, SIDT1, SIKE1, SIL1, SIN3B, SIPA1L2, SIX6, SKA1, SKA3, SKAP2, SKP1, SKP2, SLC11A2, SLC12A1, SLC12A2, SLC15A3, SLC18A1, SLC1A1, SLC1A3, SLC24A3, SLC25A12, SLC25A27, SLC25A4, SLC25A45, SLC25A48, SLC27A2, SLC29A1, SLC2A3, SLC30A10, SLC30A4, SLC32A1, SLC35A2, SLC35A3, SLC35B2, SLC39A1, SLC3A1, SLC44A4, SLC5A3, SLC6A1, SLC6A15, SLC6A6, SLIT2, SMAD3, SMAGP, SMARCA2, SMCP, SMDT1, SMN1, SMO, SMOX, SMPDL3A, SMPX, SNAP23, SNAP25, SNRPB2, SNRPN, SNTB1, SOD1, SORD, SORL1, SOX1, SOX30, SOX7, SP1, SP100, SPAG9, SPARC, SPCS3, SPEN, SPMIP4, SPPL2A, SPRR1B, SPRY1, SPTBN1, SQLE, SRA1, SRI, SRM, SRPX, SRSF2, SRSF6, SSBP3, SSRP1, SSTR2, ST3GAL1, ST3GAL4, ST6GAL1, STAG3, STAMBP, STAMBPL1, STAT1, STAT4, STAT5B, STAT6, STIL, STK25, STK26, STK39, STRBP, STXBP6, STYXL1, SULF1, SULT1A1, SUMO1, SUPT16H, SUSD4, SVEP1, SWAP70, SYCE2, SYCP2, SYK, SYNPO2, SYP, SYT11, SYT17, SYTL1, SZRD1, TAAR6, TAB2, TAB3, TAC1, TACC1, TAF1C, TAL1, TALDO1, TARDBP, TAT, TBCA, TBK1, TBL1X, TBX18, TBX3, TBX6, TCEA2, TCEAL9, TCF7L2, TCIM, TCP1, TDO2, TEAD2, TENT4A, TESMIN, TF, TFDP1, TFPI2, TFRC, TGFB1I1, TGFB2, TGFBR2, TGFBR3, THEMIS2, THY1, TIAM1, TIMP2, TJP2, TLN1, TLR1, TLR2, TLR7, TMC4, TMCC1, TMED4, TMED5, TMEM121, TMEM143, TMEM158, TMEM168, TMEM176B, TMEM232, TMEM267, TMEM37, TMEM39A, TMEM86A, TMPO, TMPRSS11A, TMPRSS2, TMSB15A, TMSB4X, TNC, TNF, TNFAIP3, TNFAIP6, TNFRSF10D, TNFRSF1A, TNFRSF21, TNFRSF6B, TNFSF10, TNIK, TNIP1, TNNC2, TNNT1, TNP2, TNRC6C, TNS1, TNXB, TOB1, TOP2A, TOR2A, TOX3, TP53, TP53I11, TPM2, TPM3, TPP2, TPTE, TRA2A, TRAF1, TRAF2, TRAF4, TRAM2, TRAPPC12, TREM1, TRIB1, TRIM25, TRIM27, TRIM38, TRIM52, TRIP13, TRMT1, TRNT1, TSPO, TSPOAP1, TTC23, TTI2, TTK, TTLL3, TTR, TUBA1A, TUBA1C, TUBB4A, TUBG1, TUG1, TWF1, TWIST1, TXNIP, TYMS, U2AF1, UACA, UAP1, UBA52, UBE2D1, UBE2D3, UBE2H, UBE2L6, UBE2M, UBE2S, UBQLN4, UCP2, UGT1A5, UGT2B17, UGT2B4, UGT3A2, UMPS, UNC5B, UPB1, UQCRB, URB2, UROC1, USH1C, USP15, USP18, USP47, USP7, UTP23, UTY, UVSSA, VANGL2, VCAM1, VCAN, VCX, VDAC2, VEGFA, VPS26B, VPS37C, VRK1, VSIG10, VWF, WASF1, WDR53, WDR6, WEE1, WNT16, WNT5A, WWC1, WWP1, YEATS2, YEATS4, YPEL5, YWHAH, YWHAZ, ZBTB20, ZBTB35, ZCCHC24, ZDHHC12, ZFHX3, ZKSCAN1, ZMAT4, ZMIZ2, ZNF175, ZNF189, ZNF222, ZNF260, ZNF287, ZNF395, ZNF419, ZNF423, ZNF425, ZNF462, ZNF560, ZNF652, ZNF93, ZSCAN10, ZSCAN2
